Gene lists read by software from the paper's tables and supplementary files (Rummagene). Names were converted to human gene symbols, whatever the organism studied; row order is not kept.

Genes (488): CFI CYP2J2 CD248 RELN COL24A1 ITGA4 RAB32 MORC4 APOA2 PPFIBP2 TSHZ1 HGF RANBP3L COL11A1 LOXL2 S100Z EDIL3 RIN2 FABP3 KCNJ2 SLC19A3 PLXNA4 KIAA1671 ADHFE1 PEAR1 FAT4 HOXA13 PCDH11Y CHI3L1 ART4 HAND2 UACA CDH6 RNASE1 IL7R NPNT RGS5 SLN PHF19 EGFLAM ADAMTSL1 FBLN2 C1QTNF6 LRRC32 TGFB3 SGMS2 LTK CRHBP TIMP1 APOA1 PLCL1 PCOLCE FGL2 BTBD19 KCNMA1 NDNF FIBIN NAALAD2 CYSLTR2 ARHGEF3 SPRR2E NT5E ACKR3 ELOVL2 MEF2C ALDH1A2 SYNE1 FAM78B TRIM9 OIT3 HSPB6 MMP10 MTUS2 ST8SIA4 SYTL4 CDH5 SH3TC2 TNFAIP6 SEPTIN6 PECAM1 LRP11 TMEM200B PROX1 PGR ATP7B PRR5L UTS2 IL33 TSPAN13 GJA4 NLGN1 ALOX5AP GNRH2 NAV3 PLAT S100A16 PPP1R12B MCHR1 RHOJ HS3ST4 RAC2 LMO3 APCDD1 ERG CYB5A MYL10 SLC4A4 TGFBI FLI1 PTPRN POSTN SRPX2 LGALS1 VASH1 RGN LRRC17 COL6A3 NFATC1 CSRNP1 RHOBTB1 CTSB TMEM119 EPHB1 DLL4 PLVAP INHBA EDNRA ADCY6 OSBPL10 LOXL1 TRABD2B CDK15 NKAIN4 RARB TVP23C CACNA1E ADAMTS9 FLT1 ECSCR GBP5 RPRM COL4A1 CSF1 SYNPO DIRAS2 SNCAIP MMP28 PCDHAC2 TM4SF1 TFPI2 NEK5 LAPTM5 ERBB4 THSD7A C18orf63 TPD52L1 DUSP4 ADORA1 LTBP2 HNF4A PRPH ACTBL2 FHOD3 CYSLTR1 PCDHB11 COL19A1 FILIP1 SRSF8 GLRX CYP1A1 LANCL1 CLEC12B AKAP4 COL1A1 FZD7 PRDM1 FAM124B FLRT2 RHOH SMAD9 COL4A6 ANGPT2 TLL1 AAMDC KLHL4 NFIA ADGRA2 LINGO2 ANXA1 SLC46A3 HAVCR1 FBN1 COL1A2 PDPN F2RL2 NCALD CLIP4 LOX AKR1C1 GREM2 MS4A4A COL4A2 JAM2 SMARCD3 INPP1 PITX1 CAST SMIM3 HTRA1 CSRNP3 GPX2 TNFSF4 GAP43 CD44 ARL4A GPD1L LGI1 SAMSN1 PARM1 LIMCH1 NFATC2 NDRG1 NEFL TLR6 RSPO2 LIX1 TNC DGKH PDGFC PCDH7 CD47 SYNPR ARHGAP15 EIF1AY ITIH5 NID2 KLHL41 ECM1 HOPX AQP1 RIMS3 PCDH17 SULF2 CCDC80 TRPC6 COL15A1 EMP1 CALCB SERPINB8 BNC2 GAB2 CALCRL ST7 TRPA1 CST1 CYTL1 ITGAV IGFBP5 CDKN2B PRR9 NNMT MICAL2 NCR3LG1 ALX4 F5 CYP1B1 HS3ST1 CAMK2A ABCA4 PLK2 CNTNAP5 TEK PLCB4 ADAMTS18 MBNL2 RFTN2 SLC24A2 GFRA2 SEZ6L MPP4 RBMS3 DPYSL3 NPR3 DAB2 AHR MYBPH MVB12B SCUBE3 PITX2 ARHGDIB VTN GNA14 SEMA3A ZNF385D PAPPA TBX20 ADAMTS2 ARSI TBX2 GFRA3 LGALS2 ZFPM2 ITGA3 MAN1A1 MMRN1 VCAM1 ITGA2 SLITRK6 LUM S100A6 ZEB2 CCL2 KCTD12 MMP1 ENDOD1 SELL PRKCE PLSCR5 CXCR4 SST C3AR1 DNM3 PLAGL1 STON1 DKK2 RGS2 KCNK10 ESAM AKR1B15 ANO4 LRP1B STAR SLIT3 MYLIP NIPAL4 ADRA2A DLK1 BHMT PID1 TMT1A ABCA1 TFPI ABCB4 CSRP1 TMCC3 COL8A1 PCDHAC1 PTPRB CTNND2 SFXN3 TNIK ENPP2 DACH1 P2RY1 DDR2 IL1A IL2RB ADGRL4 SHOX2 BCO2 EPHA7 NXPH3 COLEC11 TDO2 ADAM12 CCDC81 AQP9 CPED1 CST3 GFOD1 ENO2 NTRK3 IGSF10 PGM5 SBSPON ENTPD3 CERKL COXFA4L2 SEMA3D TNFRSF19 MBNL1 HTN1 ALCAM STX3 CRISPLD2 ACVRL1 PPARGC1A LNPEP S100A4 ST3GAL5 DCN SOX7 SERPINE1 RGS1 ANGPT1 TWIST1 BMP6 FAM114A1 RGR PHKA1 WNT2 CDO1 HP NEFM KCNQ5 KCND3 CPNE8 TGFBR3 PLD1 TRIM55 AADAC SOBP TMEM117 MRAP2 COL3A1 STXBP6 TMEM100 BGN IGF2 MECOM CALCA ICAM2 CLEC12A AMPD3 ANGPTL4 TECRL OLFML2B ADTRP PAQR8 KLHL14 MSRB3 TLR4 SORBS2 ARHGAP18 ADGRE5 SYTL2 HHIP TGFB2 THBS1 STMN2 PALMD TIMP3 MASP1 CNR1 PKDCC SLC39A2 ACTA2 CSGALNACT1 PDLIM3 LMO2 CTSE CHRNA9 PDE4B AKR1C3 CA3 GBGT1 SDK1 KYNU TSPAN15 COL5A1 HTN3 GLRB CLEC1B TRIL BRINP2 TNS1 GSTA2 ELK3 MGAT4A NMUR2 RERG TMEM132C PDE11A PRKCA SHROOM4 PRRX1 TBX5 SLC18A1 GNG11 SLC30A10 FRMPD4 AP1S2 PARVA MEIS1 ADAM9 ASXL3 RAPGEF5 NDP
Column: EMS143927-supplement-Supplementary_Tables.xlsx-Table_4D-Table_4D_Gene_signatures_for_KDR_CXCR4_and_KDR_CXCR4-_hPSCs_compiled_using_genes_from_Table_3B_where_log2_FC_1_and_p-value_0_05

Genes (486): CIMAP3 CBLN1 UGT3A1 PPP1R1A CKMT1B CDX2 NANOG CCL26 VAV3 TPD52 ARHGAP40 SP5 TTC29 CLDN6 SLC16A12 CDCP1 F11R CDC50B GALNT3 RAB39B RASEF MARVELD3 NFE2L3 DCLK1 SLC25A48 ZDHHC23 SCN2A DAB1 TDRD12 SOX2 SULT1C2 FGF4 TRPM3 FABP5 TBXT ENTREP1 DLX2 PYCARD SYT6 ADAMTS16 CLDN4 GABRA5 OPRK1 TSTD1 FGFBP1 GLB1L3 CFC1 GUCY2C RAP1GAP2 NMU FST KCND2 CHST9 PADI2 CNTN1 RIT2 GABRB3 ITGA6 VAT1L SPMIP5 MED12L B3GNT7 PROM1 ATP1B2 PLXDC2 EIF4E3 RASL11B PTCHD1 PAX3 CBR3 DMRTA1 SLFN13 TMEM132B ARFGEF3 IFIT2 SCAMP5 MARCHF1 PIM2 TTLL6 EPPK1 HPGD GRIK3 ADGRD1 FHDC1 PTPRZ1 HOXA5 AP3B2 CD53 ST8SIA6 GRB14 TFAP2A ZSCAN10 BACH2 DGKB RBM47 HOXB2 CRIP3 ZNF165 CD1D TUBB2B IFIT1 FAM221A UNC13A ART5 ST6GALNAC5 POU2F3 HOOK1 PRDM14 IDO1 SPINT1 PIK3CB C16orf89 HOXD9 ZIC5 FGF10 CKMT1A TCL1B MBP DMKN EDNRB PLEKHG6 STC2 CAV1 C4orf51 GDF3 MAP3K9 CNTNAP2 TRAF3IP2 RAB39A CD9 PPM1N FAAH2 C5orf58 CALCR CHAC1 TNS4 FAM111A TCL1A HPSE ZFR2 KCNJ6 JPH1 SLC15A1 ANKEF1 ITGAM CRLF1 TFAP2C TMEM125 CCND2 CRIPTO MPZL3 ABHD12B PRSS8 HOXA3 WNT3A CHST4 CLDN1 HOXC8 VASH2 CSMD1 KCNH8 NKD1 CDA LAMC2 PPM1H SYT4 HOXC4 FAM124A ANO9 TSPEAR CCDC88C PPP1R14C MYCT1 ATP8B4 ESRP2 CHMP4C PRSS16 GRIN2A ELF3 GLDC SORT1 SCGB3A2 TESK2 HCRTR2 OCLN KRTCAP3 ERBB3 PLCH1 TUNAR ADCYAP1R1 IFITM1 TNFRSF11B C1orf115 TCEAL2 TLCD1 LECT2 NMRK2 TMCO4 HERC5 DPPA5 CRABP1 DNAH11 GCNT2 CLDN11 PCSK1 FOXA3 NFE2 CA12 CPT1A TGFA HMSD ZNF578 CCNA1 GAL IRF6 DMRT1 NOS2 L1TD1 HCN4 DBNDD1 MCOLN3 CDS1 RBP7 OCIAD2 MUC3A TFCP2L1 LGALS3BP VSNL1 TNFSF14 CD200 PRKCQ SEMA6A GABBR2 PTGIS ACTA1 MAL2 CYP26A1 TIMP4 TAC1 PIWIL2 LSR SLC7A14 SHISA2 MAGI2 ALDH3A2 KCNS3 MBNL3 CAPN6 ALDH1A3 MESP1 PCED1B FGF13 WIPF3 ENPP5 ASB5 STYK1 ELL2 ADAMTS19 EPB41L4B CBR1 SFRP2 EVA1A SERPINI2 PSMB8 ASS1 CLDN10 TNFSF15 TMEM154 NODAL CERS4 OVOL1 PYY STEAP2 AP1M2 LRAT ANXA3 MT1G MPP7 POU5F1 SP7 GCA SLC7A3 KLKB1 TIGD4 WNT5B GPR160 DMD CPO SERPINB2 CDH3 AURKC TUBB2A COMT SERINC5 ADRA2C A2ML1 MT1F GPHA2 LCK HAS3 OGDHL MGAT4C CBLC RAB17 GRB7 BEX5 ANKRD1 NTS SH2D3A LAD1 RNF125 DCX PLP1 EFEMP1 PRLR MAP7 GPR83 HOXD8 IQGAP2 WFDC2 TUBA4A LY75 ID1 GRHL3 RAB3B PCSK9 INHBE AP1S3 HOXA1 SMIM24 SERPINE2 MT1X EPHA1 XKRX SEL1L3 LYPD6B PDE1B TJP2 CDX1 LGR5 ARL4C MYO5C FOXF1 GRM4 SMPDL3B MIXL1 PTGER2 KDF1 SLC38A4 TRIML2 GCH1 RNF144B TTC9 ZNF600 CAMKV GABRP KIF1A ESRP1 MDGA2 SERPINB5 GTSF1 FGF12 ID3 CCK VRTN EPCAM CYP2S1 IMPG1 SYNE4 CDH1 LDHC CITED2 PAH ERICH2 HHLA1 PRKAA2 RLN2 SACK1B IFNLR1 SHANK2 SEMA3E GRID2 KIF5C CXCL12 NLRP12 PMAIP1 PMEL NPY TACR1 LNX2 COLGALT2 MACC1 KLF8 CYP2B6 PAIP2B GBX2 MARVELD2 GDPD2 SGK1 IL15 JADE2 NKAIN2 OSGIN2 CMKLR1 PRKG1 OLFM2 DKK4 RAB25 GAD1 PTPN20 CXXC5 VWDE HOXC6 OAS1 SLC52A3 TNNI3 ALPL CXCL5 RIPK4 PIPOX DTX3L NIPA1 AHSP FGF2 FAM169A PRUNE2 SDR16C5 SP8 VGLL3 FGF17 EDAR RASSF9 SCG3 PLEKHG4B CKMT2 WNT8A NAT2 SPATA16 MTCL1 UNC5D DDX25 EOMES PCP4L1 FOXB1 DTWD2 CR2 HERC6 GLIPR1L1 SPTSSB SERPINB9 EGF CD226 APELA MAGEA4 CCBE1 COCH KLK5 FGFBP3 TOX PPL FOXH1 FAM20A TRDN DNAH2 CALB1 TAGLN3 ZIC2 GRHL2 USP44 ACOXL TRPC7 MFAP3L OR52A1 DPPA2 BEND4 FABP7 ZBTB16 MYEF2 DYDC2 CLDN7 MAP4K1 C2orf80 SCNN1A SAMD12 ST14 TMPRSS13
Column: EMS143927-supplement-Supplementary_Tables.xlsx-Table_4D-Unnamed_2

Genes (167): PLD1 ARHGAP28 IL7R PLCG1 SUPT4H1 ZNF738 COL5A2 GRIA1 GM2A CYP1A1 CPE PEA15 GATA4 BIRC5 SLC39A2 RNF146 MAN2A1 PPP1R8 PRCP ZNF426 VWA5A IL32 TNFSF10 CDKL1 SGK1 TK1 LYVE1 GAP43 JAG1 LYRM9 COL15A1 PHLDB2 WNT5A PROX1 ZNF562 ALCAM DCN FOXP1 YAP1 POSTN RACGAP1 HOXA13 ST3GAL2 NRP2 JAM2 NTRK2 RGS5 EDN1 PAG1 MFAP4 ABCA8 F11R VPS41 ANXA2 XRCC2 CXCL14 SMS HOPX TUBA1A PHLDA1 SLC18A1 NQO1 HAS2 PAMR1 GJA1 MYL6 SHE DAD1 RAB13 ITM2A PRDM1 RDX SNAI1 CPM GAD1 STK4 EGFLAM CRHBP SAMSN1 PROM1 HNRNPK TFPI2 BMP4 S100A16 REG4 DLX5 MME RNASE1 LBH TMEM167B ETS1 ENSA EMP1 GINS1 KIAA1143 TMSB4X SRPX2 FAM114A1 APOLD1 BMP5 HMGB2 TBX3 SSR3 TM4SF18 CDK1 SFXN3 ATG12 DAB2 KCNK1 SMIM18 PCDH7 CA2 PPIC COL21A1 COL5A1 PRKAG1 COL6A3 MAGED2 H6PD LONP2 HPGD APCDD1 SPC24 ANXA1 THY1 ZNF714 PIP5K1A GNG11 RGS4 DIO3 CARHSP1 COLEC10 ATP1B1 S100A10 FCGR2B CTSV CRISPLD2 SERF2 RCAN1 HELLS STEAP1 OIT3 HGF S1PR3 KLHL14 NPY1R SEL1L3 CAV1 PRR11 NUCKS1 TPM1 PLA2G2A RSPO2 GPATCH2L CYB5A HNRNPA2B1 SPTSSA MGST3 LUM ASXL3 ANXA6 STEAP2 ENTPD3 KCNAB1 VTN NELL2 DPP4
Column: EMS143927-supplement-Supplementary_Tables.xlsx-Table_5B-Table_5B_Differentially_expressed_genes_adj_p_value_0_05_in_RAi_and_RAd_HE_as_determined_using_DESeq2

Genes (42): REC8 USP40 TES NAALAD2 VWF RND1 NR6A1 FHIT SLCO3A1 MMP9 NPR3 NNAT RUNX1 SLC38A1 MSI2 FAM107B SLC35F2 GRSF1 ANKRD33B TLL1 TMED9 HIPK2 SULF1 BICD1 ABLIM1 NAALADL2 SHISA2 DHRS3 CSF3R KCNK17 TRABD2A EBF1 NRXN3 EVL TGM2 RARB RBP1 PCTP RAB37 MYB CFH HAPLN3
Column: EMS143927-supplement-Supplementary_Tables.xlsx-Table_5B-Unnamed_5

Genes (1087): LAMP1 RPS27A CGNL1 HYAL2 ENO2 PABPC1 UBC ZRANB2 DDX3X THSD7A ADAR CD99 CNBP RC3H1 CBX3 SIDT1 DIP2A PLEK DNMT3A IQGAP1 DDX17 BZW1 PPP4R2 PNISR FGF23 HOPX PCBP1 MANF ANGPTL4 RPL32 UBE2E1 RPS24 CYBA BAZ2B GUK1 AAK1 RPL12 EMP1 PPP1CC ARHGAP27 SMCHD1 PPP4C MADCAM1 RPL13A AMD1 ATP11C CXCL2 GALNT1 DDIT4 FAR1 ATP8A1 NOB1 PXDN BCAT1 BSG RPL41 STC2 FASN PSMB4 PLAT PPP1R9B TRAK1 COX5A KTN1 RPL18 PDIA6 ACACA MASTL PPIB SLIRP MBNL1 COX17 HLA-A TUBA1A DAD1 SH2B3 B2M LUC7L3 CALM3 CDK13 DICER1 NOL8 GARRE1 SLK TRIM28 HDGFL2 ADCY4 BOD1 GATAD2A PLEC AFF1 GOLGB1 SELENON TMED5 RPL8 ADRM1 HNRNPA0 THUMPD2 DLL4 ARHGEF12 ABLIM1 APOE KIAA1671 GIMAP4 PPIP5K2 PNN SLC39A10 IRF2BP2 FLT1 SEC24C EIF5A NDUFS8 AHI1 DDT RFXANK DST CSPP1 SKIC3 EIF3L COLEC11 TSPAN31 HNRNPK AFF4 UQCRQ RPL7A NUP98 PPIA PREX2 SOX6 YWHAZ NPM1 PIK3C2A SREK1 ARID5B RPS4Y1 MPDZ STAB1 CEP295 PDLIM5 ATOX1 RPL34 HSPB1 CIRBP CWF19L2 UBR4 RESF1 COL11A1 DYNC1H1 IL33 FAM111A NKTR CFH HSPA1A BOD1L1 TUBB2B SPOCK3 ROMO1 SERPINB6 ATAD2B EIF3E CDH5 U2AF1 TBC1D23 VCL CDC42EP1 ADGRF5 RALA CENPV STUB1 CRK HOXA7 CLEC14A EIF3G MACF1 SYNPO GNA11 MDFI H2AC17 ZNF395 WDR26 APH1A NUCLEOLIN RPL17 JMJD1C LRPPRC ANKRD37 API5 BRWD1 ZSWIM6 NME1 POLR2F FGD5 COX6C SLC38A2 RPRD1A MARCKSL1 NPY TTC3 ARF5 FRAS1 INTU RPL6 EIF3J SOX4 ITM2C DYNC1LI2 PCGF2 GON4L PDCD11 IFITM2 SENP7 RPL27A ARHGAP4 GNL3L UPF2 TXNRD1 CD74 CD24 PRP4K SLC30A3 EPAS1 CYP26A1 SLC16A3 RPS21 GLS FNTA SETX SRGN APLP2 TES SLC2A3 LAMC1 SPIN1 RPL15 GSN COX20 ANKRD10 EIF4A2 RPS18 AGFG1 CHMP4B SERPINH1 SLC2A1 APP KCNK17 COPRS RPL19 COX6B1 RNASE1 ARAP3 NFAT5 LRRFIP1 FCGRT SEPTIN9 TGM2 ZNF503 PRKDC RPL13 NR3C1 SHC2 MTAP LARP1 MLLT1 RPL23A IGLON5 CCDC107 KIAA0319L GCSH TP53BP1 CLPTM1L DUSP5 ITM2B NOP58 CLIC1 DZIP1 PDPR ARHGEF7 RAD23B ITPRID2 CCT8 SMARCC1 PODXL CCNT1 PCDH10 ANKRD36B BZW2 PODXL2 ETNK1 RPS23 UTRN TSPAN4 MYH9 NFKBIZ ALDOC PTPRG SSB ZRANB1 SRSF12 STAG2 SDHC MFGE8 WASL CCNB1IP1 MAGED2 AIMP2 RPLP0 STK4 EIF3H HBE1 TMCC3 GNS RABGAP1 LYL1 MED13 YWHAH JAG1 TMUB1 GIMAP7 KIDINS220 ERCC1 LAMB2 ZNF428 P4HA1 PNRC1 PIP4K2B LDHB B3GNT2 EEF1D SLC39A7 BNIP3L RPS6 ATP2B4 RGS5 PTPRB UQCR11 GRK2 SELP DENND5A ATP1A1 ID2 TMSB10 PGK1 WASHC4 GYPC EIF5B FAM162A GBP4 CALM1 OPN3 CBS PPP1R15B RPS12 BCAP29 RARA SNAPC1 VAMP5 NLRC3 LDHA FKBP8 ARHGAP23 TRIM8 RPS13 NKX2-3 NOP16 MTUS1 PRMT5 H2BC21 NCBP3 TLR4 PECAM1 H1-3 HMCN1 NOTCH3 RPS8 ERH C8orf58 PRPF19 NPTN MDK MLLT6 RPL39 TPT1 RPL28 MZT2B BDP1 DNAJA1 LUZP1 DOCK1 POLR2L LIMA1 FLT4 XBP1 MECOM HILPDA ITPR3 MYADM DPY19L1 TRO MMP16 MRPL33 RPL35A TSC2 TRIP11 RIF1 ELK3 CRABP2 KRT18 PSME4 RPL37 ADGRL4 CHD6 APBB2 RUNX1 CCDC186 GUCY1A1 NTAN1 DOCK9 SYTL2 SKIL TUT4 NIPBL KANSL1 MIA3 BEX3 RPL23 COPS8 MCAM TBC1D5 FGD4 CBL EOGT ASAP2 TOMM40 IL6ST VIM MAP4 OSTC PKM ZC3H13 C2orf68 PGM1 MYCT1 PPP1R8 WDR43 EIF4H TRIR GPX1 WDFY1 UBE2G2 SOCS3 SLCO3A1 BMP4 RBBP4 TARBP1 MYCN CXCR4 RTN4 DCAF8 ITPR2 FAM3C NDUFB2 ATP2A3 CDC50A ZNF714 PTOV1 NEK7 MGST2 ZNF480 TUG1 BLTP1 MCU RPS3 SEC62 SNRNP200 PLXND1 ABRACL ADAT2 RFC1 RPS4X UQCC5 TMTC3 NECTIN2 BGN SASH1 GSDMD RABEP1 AKAP9 COTL1 TFPI MTSS1 MPRIP GDI2 ARPC1B HOXB9 TYW1 MIGA1 EHMT1 PHLDA1 CD34 GSE1 FBN1 CDX2 HMGA1 FABP5 NCAPD2 DCLK2 C1QBP OGT CAVIN3 ARHGAP21 SNRNP70 RAC1 RPS29 SEC61G TRAF4 TRA2A RNF144A ATF7IP ZNF320 COBLL1 HLTF PSAP EIF4G3 HSP90AB1 NDUFC1 CRIP1 H4C3 SUPT4H1 HNRNPA1 NCKAP1 ZNF652 TIMP2 PRELID1 SERPING1 NRP1 ZNF609 RBM28 CIART GASK1B EMC6 PA2G4 UQCR10 CAPZB ZNF827 MIB1 EDNRB SCYL2 RAP2A CLPTM1 CST3 FMNL3 PHF5A SELENOW MORF4L1 CLDN5 DNMT1 SNX3 LBR MYL12B IMPDH2 CTSZ PAXBP1 ARHGDIB EFNA3 ATP5ME GLRX5 SOX18 RPL10A RAB5C MIF DEPP1 EGLN1 MACROH2A2 NOPCHAP1 CBX5 CTNNAL1 IFITM3 TUBB FABP7 AGTPBP1 TAOK1 ARCN1 FZD4 PAICS COL6A2 ATP5MC2 HSPG2 ECE1 TMA7 RANBP2 HNRNPH1 MEST BASP1 ATP6V0A1 MS4A4A SRSF9 ANKRD36 AIF1 RPS9 RPL26 PRRC2B HEBP2 AP1S2 ME3 WWC3 MAP4K4 BCL7C TNRC6A TPR DDX21 POLE3 CD200 UBE2I PFKFB4 NDUFA3 IFI6 ACO2 BTG2 ACAT2 S1PR1 GPATCH8 RPLP1 RPL36A ENO1 ISG15 RBM39 CD93 HS6ST1 CASP2 TACC1 UBE4A PTPRM ENTPD1 ZNF326 INSIG2 MDN1 BNIP3 TRIP12 RBM27 JUNB FBN2 TGFB1 PGRMC2 HERC2 RPS26 PPAN LAMA4 FZD6 ACAP2 RPL11 RPS20 CITED2 ITGB1 PPDPF LANCL1 RPL24 FILIP1 IKBIP PDGFB BTBD2 RPS17 CCNI RAN GTF3C2 NME4 RPS25 ITGAV GTPBP6 EEF1B2 SV2C EIF1 RERE TFDP2 TIMP1 FDPS PIK3C2B TXLNA FOXS1 SEMA3G HOXC8 QKI ZC3H11A ZBTB20 IGFBP4 DGLUCY ANXA6 HMCN2 COX16 PDE8B LRRC59 RNF213 SPEF2 ADGRG6 TPP2 RRAGA ADCYAP1 PFDN6 IGF1R KPNA6 PDE2A SON F2R KDM2A RPL10 KLF7 ETS1 STING1 TAL1 RPLP2 USP53 EML4 PLCB4 TMEM245 FNBP4 AKAP11 PDLIM3 EEF1G BMPR2 ARGLU1 CREBBP NFKBIA EVL RPL31 AFAP1L2 RFLNB SPTBN1 HOXC6 PFN2 RICTOR RIPOR2 RAC3 KRT19 GNAS ZNF580 MYSM1 ZNF518A DCHS1 SULF1 IER5 ANGPT1 RPS14 HNRNPA3 BCL7A TPI1 PRCP H1-2 RPS27 FBL TTYH3 YWHAB SLC25A3 CNTRL SETBP1 RPS3A ABHD17A KRT8 SYNE2 HAPLN1 CPNE8 APC ARLN TGFBR2 ARHGDIA INTS1 DGKH VEGFC CSNK1G2 TYMS SHE NR4A1 TSR3 P4HB INO80D ESAM CROT YBX1 CCNG1 PRSS23 FSCN1 EEF1A1 TECPR1 CMTM3 HUWE1 TCF3 AK4 RPL37A CBX1 EFCAB14 DIPK1C BST2 CD81 GIT1 FHIP2A FAM168B S100A10 PDLIM2 MSRB3 HDHD5 U2SURP SSBP3 BTBD3 RPL7 REV3L NOL4L ZNF385A EFNB2 NUFIP2 SPRY4 PPT2 EMCN PLEKHG2 MADD CARTPT HOXA6 NAA38 HIC1 EIF2AK4 RACK1 RPS19 STK10 CREBRF RPL14 ATP13A3 CHSY1 MYB UBL5 NSMCE3 TSPAN3 CCDC68 SORT1 DIP2B IL33R PPP6R3 TTL H1-0 NDUFB1 ZNF33A RPL3 ZMYM2 AKAP17A RPL9 SCGN DRAM1 PALMD EIF3M NOTCH4 FURIN SRRM1 PTMS LIFR ARMCX6 ST13 LAMB1 TAPBP MRC2 NID1 SH3BGRL3 FER PCBP2 PRMT7 TOP1 TMED9 BAX SORBS1 BCL11A ERICH1 RAP2B MAGI1 CHD1 USP22 VWF PLCG2 GNB2 GJA5 NARS2 AFDN SOX13 RBM25 PRPF40A ATP6V0C PFKFB3 PLEKHG1 SS18L1 YTHDC1 FAM120A THOC2 NUDT14 RAB13 ACTB RCOR1 CMTM8 WWTR1 SMG1 UNC5B RAPGEF2 ORMDL2 RRBP1 CCNL1 THY1 FNDC3A CUL5 CYFIP1 PPP1CA RCC1 COL4A1 P4HA2 PDCD5 DDAH2 SRSF11 RPL29 RPL5 LIN28B EIF1AY ZDHHC20 HMGN2 BTG1 CFLAR ZBTB10 SMTNL1 DAB2 LTV1 SH3BP5 CCDC14 PSMB7 RBM6 FSTL1 MYL6 LTBP4 LRRC32 CD44 AFAP1L1 ENG TKT ARHGAP5 KDR PLCB2 MMP24OS SLTM ATAD2 PCM1 CALCRL R3HDM2 GNPTAB PKN2 PLVAP DCTN2 SPARC NPAT KCTD10 VASH1 FKBP10 EP300 HSP90AA1 HERC1 SUZ12 FAT4 CD47 CYTL1 PAK2 CYP26B1 COXFA4L2 KDELR1 ZNF638 NPM3 SPAG4 COX14 CARHSP1 CASC3 LPIN2 LRP6 SATB1 CCNT2 KMT2A VASP CRIP2 BRK1 SLC25A6 ATG16L2 PUM3 MAP3K4 SPACDR AK1 GPATCH4 CCDC137 MYO6 TMEM45A RPS15A LARP4B TRAPPC1 PET100 TTC14 EIF3F PGAM1 TCIM HSPH1 ARPC2 PIBF1 SPIN4 CRYBG3 SPCS2 MTCH1 TSPAN7 RPL18A FN1 HNRNPL MTFP1 SF3B1 DPY19L2 CUTA SBNO1 RPL22 RPL38 POGZ HEG1 SLC20A1 CXCL3 RPS7 FGFRL1 TSN FLNA TMEM181 NDUFC2 SHANK3 C1QTNF6 GATA4 VKORC1 RPS2 CDC42 PRRT2 BIN1 SPTLC2 RPS5 TNIP1 COL4A2 TM4SF1 CEMIP2 NOP53 ANXA2 SUMO2 GNG11 ITGB5 PHC2 ZBTB38 PAPPA EPB41 PROS1 IQGAP2 TSC22D1 BUD31 IVD ZCCHC14 ALDOA FCGR2B DDX3Y NACA TEK SRP14 EEF2 CD46 ANXA1 YEATS2 GAPDH HSP90B1 SUPT16H RAMP2 STK24 HIPK2 RPSA RPL4 ETV6 B4GALT5 VDAC2 JAG2 BTF3 MSL1 HOXA5 EHD3 AP1S1 TIMM13 ITGA5 PRKCSH NCOA7 MMRN1 RGS16 MED23 ITCH ZMIZ1
Column: EMS143927-supplement-Supplementary_Tables.xlsx-Table_6A-Table_6A_Marker_genes_adj_p_value_0_05_for_each_defined_population_as_in_Fig_4B_and_Extended_Data_Fig_8C

Genes (127): CD8B CSMD1 COL15A1 SV2B KCNE4 CASP12 REN DEPTOR TTC29 ADCYAP1R1 MAFK SERTAD4 NR4A1 CCL7 FNDC7 CCNA1 TMEM213 TBXT KCNQ3 GADD45B CNTN5 ESM1 HSPA6 DHH CCL8 CLDN1 MYF6 GABRR2 TMEM100 EDN3 CXCL8 GZMA MAG CRTAM TRIM72 HOXC10 PIEZO2 LAMA4 SOX6 KCNJ2 PRF1 ADCYAP1 SMCO1 SLC34A2 MGLL SLC45A4 HOXA7 BHLHE40 IGFBP1 CREG2 SCGB3A1 MMP10 SLC24A4 C2CD4A SERPINB3 RP1 CARTPT PRND NPY5R NPR3 RND1 MMP1 NOTCH4 TIPARP GPIHBP1 REG4 PYDC1 HOXA3 KCNK16 HBEGF ZIC4 CSGALNACT1 FUT9 RFX8 NPTX2 CYP26B1 NIM1K LDHAL6B FCGR2C MYO7B SHISA2 HEY1 HOXD8 SLC1A4 CLEC2B GPRIN3 DLX2 C2CD4B PHYHIPL CBLN1 PRKG1 MTUS1 NPAS2 CXCR4 TEKT1 CPXM2 ANGPT2 BMX NLRP12 FCGR2B ITGA2 STC1 SEMA6B MMP13 TPO KRT24 CYP1B1 C6 TNNC2 NR4A2 CDC42EP3 NR4A3 MEDAG THBS1 KRT2 HOXA9 VEGFC IL31RA TTC23L CSPG5 THSD7A AGR2 CHST1 BTNL9 CSF2 KLKB1 ENPP2
Column: EMS143927-supplement-Supplementary_Tables.xlsx-Table_6C-Table_6C_Highly_variable_genes_for_each_bulk_RNA-seq_sample_driving_the_similarity_score_in_Fig_4Bi_as_calculated_by_SingleR

Genes (149): LGALS3 GJB1 GJB4 FGA RFX8 DENND11 MTTP C2CD4A CPXM2 BTNL9 MLIP FAM163A MMP1 DPEP1 PSAPL1 COL22A1 FGG CLDN1 EBF2 SEMA6B VIL1 PCK1 TTC6 CIBAR2 PTP4A3 MLXIPL PTPRT CASP12 ESM1 NPNT C20orf204 LAMB4 CLDN14 GABRB2 ACSM2B NPAS2 ADGRD1 CFI HMGCS2 VEGFC TYR MEP1A PIK3CG FBXO39 MAG ANXA8 SULT2A1 CRYBB3 MOAP1 EYA4 TAC1 FAM167B A1CF SPRED3 IGFL4 TUBB4A CHST1 RP1 HABP2 AHSG MOGAT3 ALX4 PRND RAB17 SLC45A4 FGB SERPINA1 TF ANGPT2 ENAM MGP CALCR SOAT2 AKR1D1 APOA1 FUT9 SERPINB4 CACNG7 RAB11FIP4 ZNF177 DUSP9 NDST2 FADD CPN2 ABTB2 DPPA3 ONECUT1 CYP26B1 LDHAL6B AGT CXCR4 LIPC AKR1B10 TTR APOA4 ITGA2 ISL2 DRGX RBP4 HSPA6 IHH TMC1 SIX3 HAVCR1 ROBO4 SLC2A2 SH3TC2 CHRNA1 FILIP1 PLEK2 SULT1E1 HCN1 TMPRSS11E ISX EIF1AY AFP SLC34A2 KCNA5 SV2B ACP7 ENPP2 HNF4A UNC93A C2CD4B SLC39A5 MFAP3L ADCYAP1R1 PLG LAMA4 CLDN16 KCNQ3 MAT1A SYNJ2 S100A14 CDKN2B CSGALNACT1 LRP2 APOA2 CCKBR LEMD1 F2 C8B SLC12A7 FABP1 KLHDC8A APOC3 UNC5B C7 COX6B2
Column: EMS143927-supplement-Supplementary_Tables.xlsx-Table_6C-Unnamed_1

Genes (164): SULT1E1 EIF1AY PLG G0S2 OR2A12 SEMA6B CD28 C2CD4B LGSN ITGA2 CHPF BLACAT1 NPAS4 CREB3L3 GNRH2 FILIP1 LIPC MAT1A SUSD2 ADCYAP1R1 F2 RBP4 TMC1 SLC34A2 UNC5B LZTS1 IFIT1B MMP10 ALDH1A1 IGFBP3 ZNF177 APOA1 MMP1 FGB MAOB HNF4A MMP13 C2CD4A STX11 RP1 CD300E BRINP2 SV2B DPPA3 HMGCS2 KCNF1 HSD3B1 ARSI C7 ADGRD1 NPNT TF SPRED3 AGXT2 FUT9 APOM MLIP CA4 PID1 CASP12 ALK OVOL1 CSGALNACT1 PLEK2 APOA4 MAGEB17 VEGFC AHSG SERPINC1 AGT CCN4 FTCD SLC39A5 MUC19 CCKBR MTTP PRND AFP PRSS51 SOAT2 GRIA2 SPATA2L ZG16 EOMES CHRNA1 ANXA8L1 FGA GJB1 CLDN5 MLXIPL VAT1L KCNE4 AKAP4 EGFL6 MFAP3L LAMA4 DPEP1 CPT1B ETV4 SYT16 ESM1 TTR DENND11 RAB17 CYP4B1 PLA2G12B RFX8 APOC3 CLDN1 PCK1 AKR1D1 CPXM2 NXPH3 F5 CPN2 S100A14 LRP2 KCNQ3 PRAP1 SLC22A3 AQP3 HABP2 GABRB2 BTNL3 ENPP2 IDO2 MEP1A AKR1B10 SH3TC2 RTL1 NPAS2 IHH BTNL9 SP8 FRZB APOA2 KLHDC8A CHST1 MAG HSPA6 CYSLTR2 FGG DPP4 FBLN5 FABP4 MOXD1 SORBS2 UNC93A THBS1 KCNA5 FABP1 SERPINA1 CDH20 ROBO4 ISM2 ERBB4 IGFBP1 ZIC4 TM4SF5 VIL1 SCML4 CXCR4 PAH ADGRF4
Column: EMS143927-supplement-Supplementary_Tables.xlsx-Table_6C-Unnamed_2

Genes (164): NKG7 B4GALNT2 SCGN B4GALNT1 GAPT SLITRK6 AKR1C4 GCSAML GAL OTX2 SUCNR1 PLEKHA7 LCN2 CALCA APELA PLPP4 SAMSN1 ART5 SYNDIG1 TBX5 TAC3 TFPI2 SEC14L5 RXFP1 TREML4 CCL4L2 GRAP2 SMPX TEX15 GOT1L1 MS4A3 IRX3 MDGA1 FOLR2 SLC6A2 SYTL5 TREM2 CBFA2T3 JPH4 SPN OVOL2 CCR1 SFRP5 APOBEC3G GATA5 TREML2 DAW1 TSPAN32 PDZK1IP1 TMPRSS4 HMGCS2 GLP1R CFAP91 LEFTY2 BTK TMEM26 NTRK1 VRTN ADRA2A ITGB3 HDC CD200R1 CCKBR HBD RAB27B TYROBP GBA3 RHAG CLVS2 SPHKAP EXPH5 SMIM24 AKR1C3 CRYBA4 MAL2 RTP3 GPR83 RTL4 RFPL1 GYPE OAS2 GYPB GRIK3 CBLN2 CIB4 SPI1 PRR9 GP6 NFE2 FAM178B FOXH1 MYO3B SOSTDC1 TUBAL3 PGLYRP4 DAO PLEK FMO2 SLCO4A1 SEZ6L ALAS2 SLC18A2 GNG8 MAP3K5 SLC13A2 CCDC74B RGS18 RPH3A COL19A1 EFHC2 GFI1B PF4 AMBN CD226 TIMD4 JAML MYB PTPRO PI16 HBA2 TREML1 ISX OLFM3 GYPA CCL21 CPB1 MYH14 HBA1 TMEFF2 GKN2 CMTM5 SERPINF2 ADM2 LYPD2 KCNN4 IKZF1 ANKRD18B ZDHHC19 CNTNAP5 ATOH7 ITGAL GFI1 HNF4A MYOCD SOST P2RX1 ACP5 SP8 NXF3 SMYD1 MRGPRX2 SLC35F3 SLC32A1 MIA2 GAD1 HBQ1 TMPRSS2 SGCA ALDH1A3 ATP8B4 PLA2G7 SACK1F FXYD7 LDB3
Column: EMS143927-supplement-Supplementary_Tables.xlsx-Table_6C-Unnamed_4

Genes (178): AQP3 LIPC LEMD1 GBA3 HNF4A TTR AOX1 AFP HCN1 MYL7 SLC35F3 CPN2 OTX2 ZIC2 GRIK3 LGALS3 VCAM1 SHISA9 MAT1A AGXT2 RAB17 PRAC2 GCKR TMPRSS4 TFCP2L1 NPC1L1 SLC30A10 ITGB3 FOLR1 TRIM4 FLRT1 VIL1 SLC22A8 FTCD HMGCS2 CALCR LYPD2 PRAP1 PDZK1 APELA SERPINA1 APOB CNTNAP5 CLDN19 FGG SYTL5 LARGE2 MSR1 CAPN13 SYNDIG1 PLG SP8 ALB SERPINC1 PLA2G12B A1CF CA5A S100A14 NRG1 ASIC4 PRELP FAM20C ESRP1 ISX TRHDE SLC51B AKR1D1 PKP3 CHRNA2 NLRP7 AKR1B10 MAP7 KRT19 TMEM215 GPD1 LCN15 L1CAM AMDHD1 SULT2A1 RBP4 BAIAP2L2 APOC3 SLC18A2 MYL3 CYP4Z1 AHSG MOAP1 GATA1 RAB11FIP4 GSTA1 GYPB LGR6 GJB1 GRB7 WNT3 BMPER ANKS4B F2 IGFL4 MEP1A IHH PPFIBP2 EPS8L2 GYPE POU2F3 NMUR1 CDH6 SLC6A9 UNC93A FGB APOM IL36G EPS8L3 TUBB4A FAM107A AGT F10 SPHKAP EPB41L4B DUSP9 CCKBR MTTP ALDH1A1 FADD PAH APOA4 ADGRD1 TBX5 APOA2 MLIP RETREG1 GYPA NPNT TAC1 DPPA3 SLC13A5 SULT1E1 DGKK IGSF1 SLCO4A1 TBX18 NR1I3 UNC13C GKN2 SCGN HAVCR1 LGALS2 AP1M2 APOA1 CA4 CHL1 CNKSR2 ASPA ADAMTS16 SOAT2 LAD1 MOGAT3 TF CBLN2 PRSS8 SLC2A2 DPYS GCK SLC39A5 ZG16 HABP2 MLXIPL COL22A1 SPTSSB FABP1 GDPD2 SMLR1 LGSN LRP2 DPP4 CPN1 FGA PKHD1
Column: EMS143927-supplement-Supplementary_Tables.xlsx-Table_6C-Unnamed_5

Genes (182): TRIM4 DGKK GJB1 MAOB MYH7 TNNT2 OVOL2 ESRP1 ALDH1A3 EGFL6 NPC1L1 MS4A10 APOB DPPA3 ADGRD1 SCNN1A CRIPTO LGSN AP1M2 IL36G GYPE RHBDL1 MLXIPL PDZK1 CLDN19 HABP2 SERPINA1 NTN4 FMO2 ANO4 MLIP CYP4B1 AHSG AGXT2 A1CF RBP4 G0S2 IGSF10 PLA2G12B SLC52A3 CDH6 SLC6A19 MOGAT3 AFP PLG GKN2 DPP4 SUSD2 EPSTI1 SLC35F3 CPN2 NR1I3 MEP1A ALDH1A1 CREB3L3 PPFIBP2 UNC93A TF COBL AGT PALM3 MYL4 MYL3 PRAP1 F5 GATA4 TM4SF5 GYPA PCDH7 SLC39A5 SLC6A9 SLC22A6 LRP2 SYNE3 GPD1 LEFTY2 AQP7 F10 B4GALNT2 CNTNAP5 ALDH1L1 DPYS LGALS2 SHISA9 NMUR1 HMGCS2 CHST9 SLC22A3 MSR1 SERPINC1 MYL7 AKR1B10 CA5A SCML4 TUBB4A CLDN4 SYTL5 AKR1D1 FGG CPN1 FGB KRT19 FABP1 PAMR1 AQP3 SOAT2 FTCD ALK VCAM1 OTX2 GYPB AOX1 BMPER CA4 FOLR1 S100A14 APELA PRSS8 ENTPD3 OVOL1 LZTS1 RASSF6 CPNE7 PID1 F2 TTR APOA1 FGA TFPI2 FRZB VIL1 RELN IHH TRPC7 DMD MYOZ2 VAT1L SPTSSB ALB SLC13A5 LCN15 GOLT1A SACK1F TMEM132D VTN CCKBR ZIC2 GRB7 HNF4A TBX18 ERBB4 APOC3 MYO1A APOA4 SP8 COL21A1 GDPD2 ADAMTS8 HOXD11 PNPLA1 PRAC1 MAT1A PAH SLC17A1 CHPF ZG16 RASD1 SCGN TMPRSS11B AMDHD1 RETREG1 ANKS4B RAB17 APOA2 SULT1E1 PLPP4 APOM SMLR1 FOXH1 IYD MTTP LIPC
Column: EMS143927-supplement-Supplementary_Tables.xlsx-Table_6C-Unnamed_6

Genes (143): ATOH7 MPO IRX3 BTK PTPRC HDC HBB CYTIP CD33 RAB27B TYROBP CYBB DLX6 PAX8 ART5 MYB CCR1 GALNT17 MINAR2 CPB1 GAPT TAC3 SLC22A16 TREML1 ST18 CXCL5 PLEK NRXN2 GSTM5 HBA2 CCL21 CCL4L2 MMP12 EPX CD53 PPP1R14C GPR83 CALCA NCR1 MARCHF2 ACKR1 OLAH NCF4 FGL1 MAF CT83 SMIM24 CRYBA4 DAO LDB3 ASIC1 RNASE2 SFRP5 IZUMO2 CD3E GFI1 PF4 NFE2 SPI1 SAMSN1 SPINK2 TERT PTPN22 S100B HPGDS MCEMP1 BPI H1-1 GLP1R ATP8B4 ADRA2A ADGRE2 GRAP2 MAGEA4 CLDN10 P2RY14 TDRD9 MNDA CD86 SPDYC FGF14 ADM2 PAX4 CDX4 KRT222 HCK MPZL2 TESPA1 IKZF1 LCN2 HLF NTS CBFA2T3 FCGR3A RGS18 FOLR2 GAL TMEFF2 CPA3 SPN MAP3K5 DAW1 NECAB2 F13A1 GPR84 CLC RXFP1 FMO3 DYDC2 LYZ SYNGR3 CCR3 PPP3R2 HOXA3 CLVS2 ITGAL GFI1B SLC24A2 TRAF3IP3 ANKRD18B HBD NKG7 FNDC1 MYCN CATSPERT RPH3A RHAG CDH19 GCSAML ICOS PRR9 KRT79 PGLYRP4 JAML MS4A3 SLC32A1 PTX3 MRGPRX2 ZDHHC19 TREML4 CRYBB1 SLITRK5 HBA1
Column: EMS143927-supplement-Supplementary_Tables.xlsx-Table_6C-Unnamed_8

Genes (127): CSF2 GCM1 HOXA10 FCGR3A EGR4 S100B AGTR1 KCNE4 HOXA7 CXCL8 CCL4 JAML DUSP1 SLC18A1 CCR3 GPIHBP1 MPEG1 NCOA7 FNDC7 HOXA5 ASB15 TMEM236 TIPARP CD3G ZNF492 SERPINE1 CCL7 NPTX2 HOXD8 DUOX2 REG4 HBB OSR2 ST18 PRKG1 PPBP CLC NR4A3 MIA MMP12 SLITRK5 IL26 MUC15 EXD1 SACK1A HOXA3 MNDA DLX6 MYO7B F13A1 CLEC7A COXFA4L2 CRTAM DLX5 SLC24A2 CDX4 HOXA9 SERTM2 TRIM72 TLR3 DLX2 WDR49 FCGR2B GLB1L3 CDK15 SMCO1 FPR1 SLAMF1 PGPEP1L HLF DNAJC5G HOXC10 HS6ST3 PTPRC ALDH1A2 MUSK FAM177B CYBB EPX HPGDS RNASE2 MEDAG IL18 CPB1 DSG4 UPK1A WNT2 CCL8 MAGEA4 CD14 TESPA1 GADD45B ADCYAP1 CD69 CD300A CD8B LRRC18 PPP3R2 FCGR2C SHISA2 FGF9 NR4A2 MS4A7 HSH2D KLRK1 CARTPT BMX PIK3AP1 KCNK16 CCL13 TMEM235 BIRC3 NPY5R HEY1 FCGR2A LUZP2 FGF14 MPZL2 EGR3 MPO OR8G3 TEX12 DAPP1 HOXC6 CLEC6A PTX3 HOXC8
Column: EMS143927-supplement-Supplementary_Tables.xlsx-Table_6C-Unnamed_9

Genes (101): CYP4B1 FGF14 CCDC89 AKAP4 F5 RASD1 PAMR1 MUC19 COL21A1 NPAS4 GLRA2 RBMX RSPO2 ENTPD3 TDO2 PGM5 ADAMTS8 PRAC1 SLC22A3 RANBP3L ANKRD24 SLX1B CIB4 FIBCD1 MYO1A KCNF1 TNFSF14 CCN6 BMP7 MSMB DLX6 H4C14 AGAP5 DACH2 TNNT2 RTP3 HOXD11 ARSI ISM2 VAT1L RHBDL1 GNLY RNASE3 IL11 KCNA2 CCDC63 SLC17A8 TBX22 SAMD9L MAGEB17 PLA2G12B CLEC12A DCN FABP4 APOC3 ALDH1L1 LUM FBLN5 DPP4 EPHA3 LZTS1 HGF SULT1E1 ADGRB2 IDO2 MOXD1 PGA3 CHST9 HCAR3 PCDHGA3 RCVRN ANKRD29 PALM3 CXCL14 GRIA2 NRG2 CAPN6 CYSLTR2 KLHL14 ASB18 BLACAT1 KCNK1 PID1 GBP6 PSG2 PTGFR SYT16 TRIM54 ALK IFIT1B SFRP2 SLC39A2 MFAP4 MARVELD2 MYBPHL NPTX1 TMPRSS11B SLC22A9 PTGDS EGFL6 CPT1B
Column: EMS143927-supplement-Supplementary_Tables.xlsx-Table_6C-Unnamed_10

Genes (157): SFRP5 ZDHHC19 PLEK MNDA PTPN22 RUNX1 LYZ HBB CCR1 PTX3 SPN ACER1 CCR3 SLC32A1 CDH19 LAIR1 LCN2 FCGR3A CYBB PF4 IRX3 ATP12A ART5 MYCN SPI1 EFHC2 SLC22A16 TREML1 MRGPRX2 GAPT NRXN3 EPX PAX4 ATP8B4 CALCA CD3E F13A1 CYTIP NFE2 SLA2 BPIFB2 HPGDS NECAB2 APBB1IP TREM2 ICOS DYDC2 SMIM24 HOXA2 CLDN10 CLVS2 HCK RHAG CCL1 MCEMP1 ANKRD18B GPR83 HLF TREML4 TAC3 IZUMO2 CRYBA4 CLEC10A MAP3K5 S100B TYROBP GCSAML CXCL5 CT83 KRT222 RPH3A XCL2 GALNT17 LIPI PTPRC OR52E5 MPZL2 CFH ITGAL MPO GFI1B NCF4 ADRA2A PPP1R14C PGLYRP4 WAS CSF3R RXFP1 GLP1R CRYBB1 DCAF8L2 CD53 MMP12 CPA3 CDX4 CPB1 CBFA2T3 SLC24A3 GRAP2 GPR84 MS4A3 HBA2 SLC1A6 PPP3R2 LDB3 DDC MAF TDRD9 MAGEA4 DAW1 ADGRE2 P2RY14 SYNGR3 HBA1 GABRA5 NKG7 RAB27B JAML FXYD7 H1-3 NCR1 DAO FOLR2 TESPA1 NRXN2 SLITRK5 H1-1 FGL1 IL34 MARCHF2 CLC IL10 SPINK2 SPDYC CNR2 TRAF3IP3 IKZF1 BTK MYB NXF3 HDC CD33 RNASE2 PRR9 GFI1 ASIC1 RGS18 ST18 GRM6 ACKR1 HOXA3 AICDA TERT TSPAN32 TEX12 GSTM5 HBD
Column: EMS143927-supplement-Supplementary_Tables.xlsx-Table_6C-Unnamed_12

Genes (122): HOXD8 OR1L4 SERPINE1 CYBB MMP12 S100B CD3G FCGR2A LRRC18 TLR3 CCR3 CRTAM EPX INSL3 SLAMF1 IQCN ADCYAP1 PPBP DUSP1 OSR2 FNDC7 HOXA9 TRIM72 CSF3 SLITRK5 SACK1A FCGR2C KCNK16 CDX4 HOXA7 CD300A GADD45B BOD1L2 IL18 NPTX2 CCL3 MAGEA4 CD69 DAPP1 ZP2 TP53AIP1 MUSK SHISA2 REG4 RNASE2 FPR2 CSPG5 MLN TNNC2 HEY1 HOXC6 MS4A7 NR4A3 CPB1 HLF HPGDS NPY5R NR4A2 NPR3 MYO7B HS6ST3 SIX3 ASB15 NOX3 PTPRC ACER1 MNDA CARTPT TESPA1 CD8B DLX5 CDK15 FCGR3A BMX TEX12 CXCL8 EGR3 CCL4 MPZL2 CSF2 DLX2 HOXA5 SLC24A3 EXD1 PTX3 HSH2D PRF1 COXFA4L2 AICDA PYDC1 SCG5 EGR4 CCL7 GPR84 CCL13 FPR1 NR0B1 BIRC3 CPA3 CYP26B1 AGTR1 IL10 CLC FGF9 OR2L13 HOXA3 FCGR2B PIK3AP1 MEDAG PRKG1 MPO PPP1R17 MYF6 JAML HOXC10 HBB ST18 TACR3 NCOA7 CCL22 WDR49 F13A1
Column: EMS143927-supplement-Supplementary_Tables.xlsx-Table_6C-Unnamed_13

Genes (230): FTCD PARP10 MAB21L2 C20orf204 C7 DPEP1 FGA MMP1 ZIC4 TF ODAM PIK3CG TTR APOA1 S100A14 AGT TMOD2 MAG C6 PTP4A3 GABRB2 BTNL3 RFX8 NOL4 ABCA4 SLC39A5 MMP10 KCNN3 PRAP1 CBLN1 LAMA4 FILIP1 SV2B KCNA5 CDH20 SLC34A2 ADCYAP1R1 AKR1B10 A1CF EDN3 CRYBB3 HOXD1 STX11 HNF4A FGG RTL1 IGFBP1 IHH ARMS2 MMP13 CALCR PTPRT NPNT UNC93A SERPINB3 F2 EPHX4 CD28 GZMA HMGCS2 LIPC COL15A1 PLPPR4 GPRIN3 PRSS51 LGALS3 AQP1 ANXA8 PRND C4BPB HSPA6 SLC45A4 TG RBP4 SERPINB4 TREH GSDMC TUBB2A ASB2 ABLIM3 DENND11 TMC1 KCNH3 CPN2 SMOC2 FPR3 MGP DCLK1 LGSN UNC5B FAM167B CPXM2 GRIN2A MEP1A ROBO4 ESAM HABP2 ADM KLHDC8A DHH ZIC2 CYP1B1 THSD7A PCDH1 STC1 DEPTOR FABP1 ESM1 NOX4 APOC3 NOTCH4 ENPP2 COMT PLEK2 MGLL ABCA3 GDPD2 TTC6 MLXIPL PLG NXPH3 VEPH1 SORBS2 RAB17 SCGB3A1 SPRED3 ZG16 LRP2 COL11A1 CREG2 ITGA2 KCNE4 CD300E LMTK1 SULT1E1 KRT24 THBS1 CSGALNACT1 SERPINA1 VEGFC BTNL9 PCK1 CDC42EP3 MFAP3L GABRG3 CXCR4 GJA5 CLDN1 CAVIN3 TNNI1 ANGPT2 CHRNA1 KRT80 ISL2 CYP26B1 MAT1A SPATA2L IGF2 ZNF365 SEMA6B ADGRD1 KCNJ2 GJB1 SMLR1 KCNQ3 FGF19 AKR1D1 AGR2 LDHAL6B FUT9 A2M CCKBR RSPH10B ACP7 PAH TUBB3 C2CD4A DPPA3 PROC AHSG FGB PLPP2 EIF1AY MOGAT3 SH3TC2 AFP CHST1 SOAT2 LCK AGXT2 ANXA8L1 NPAS2 MYL7 APOA4 ONECUT1 PHYHIPL PIEZO2 CA4 ALDH1A1 SCEL ENAM EBF2 ZNF177 RIPK4 NANOS2 SIX3 ETV4 ERBB4 CLDN14 MTTP SUSD2 APOA2 NRG1 C2CD4B CIBAR2 CLDN5 RSPH6A AQP3 MLIP CASP12 VIL1 DRC5 ADGRF4 RP1 SERPINC1 IGFBP3 ABTB2 GGN TYR SYNJ2
Column: EMS143927-supplement-Supplementary_Tables.xlsx-Table_6C-Unnamed_17

Paper: PMC9109599 (part 3 of 4)
